Paper: PMC2266764
Gene lists read by software from the paper's tables and supplementary files (Rummagene). Names were converted to human gene symbols, whatever the organism studied; row order is not kept.

Column: 1471-2202-9-4.nxml--Subunit
Caption: was carried out with primers to each gene subunit analyzed by Western blotting (Table **7**)  Primers Sequences used for RT-PCR Analysis and Expected Product Sizes-NDUFA9SDHAUQCRC2MTCO1ATP5A1
Genes (5): ATP5F1A, MT-CO1, NDUFA9, SDHA, UQCRC2
